Paper: PMC12616054
Source: Rummagene, which extracts columns of genes from supplementary tables. Genes are given as human symbols even where the study used another organism, and not in the table's order.

Column: mmc1.docx-0-Antibodies
Genes (12): PNPLA2 SCD CD8A HMGA2 MRC1 IL10 CCN1 CD274 CPT1A LIF ZHX2 LIPE

Column: mmc1.docx-3-Antibodies
Genes (6): ITGAM MRC1 CD86 CD4 PTPRC CD8A
